Paper: PMC7094170
Gene lists read by software from the paper's tables and supplementary files (Rummagene). Names were converted to human gene symbols, whatever the organism studied; row order is not kept.

Column: fncel-14-00057.nxml--mAb
Caption: binding. Cells were incubated for 30 min at room temperature with the respective mAbs (**Table 2**)  Monoclonal antibodies used for T cell immunophenotypingCD3CD45CD4CD8CD25CD44CD62LCD69
Genes (6): CD4, CD44, CD69, CD8A, PTPRC, SELL
